Source: Rummagene, which extracts columns of genes from supplementary tables. Genes are given as human symbols even where the study used another organism, and not in the table's order.

Genes (377): A4GALT, ABCC10, ABHD6, ABRACL, ACSL4, ADCY3, ADCY7, AGAP6, AHRR, AKAP10, ANGEL2, ANKRD33B, APOBEC3H, APTX, ARFGEF2, ARHGAP26, ARHGAP30, ARHGEF17, ARHGEF7, ARL17A, ASXL1, ATAD1, ATN1, ATXN1, AUTS2, AVL9, BCL2, BCL2L1, BIN1, BIRC6, BOLA1, BORCS8, BRD8, BRD9, BTAF1, BTN2A1, BTNL9, C21orf58, C2CD3, C2orf76, C3orf38, CACNA1E, CALHM2, CAMTA1, CAPN15, CASK, CBR4, CC2D1A, CCDC107, CCDC150, CCDC159, CCDC18, CCDC66, CD226, CD300A, CDC42SE2, CDCA4, CDK5R1, CEACAM21, CENPI, CEP192, CHD7, CHD9, CHFR, CHST12, CLASP2, CLCN6, CLEC2D, CNTRL, COMMD8, COX16, CPNE7, CPOX, CPPED1, CPSF6, CREBZF, CRELD2, CREM, CTNNA2, DBF4B, DCAF16, DCAF17, DCP2, DCUN1D2, DHRS4L2, DMD, DOHH, DRAM1, DRAM2, E4F1, EBF1, EHBP1L1, EID1, EMID1, EML3, EMSY, ENGASE, EPDR1, EPS15L1, ESF1, EVC, EXO1, FAHD1, FAM120A, FAM193B, FAM219B, FAN1, FBRSL1, FBXO34, FBXO46, FCHSD1, FGD2, FHIP1B, FHIP2B, FMNL2, FOCAD, FRRS1, GBF1, GCFC2, GEN1, GFOD1, GGCX, GGNBP2, GIPR, GLE1, GNGT2, GOLGA3, GOLGA8A, GOLIM4, GPR132, GPR55, GRAMD4, GTF2H2, GUF1, GZF1, HEMK1, HERC1, HIRA, HNRNPF, HOXC4, HYLS1, IBTK, ICA1, IGFLR1, IKBKE, IKZF1, IKZF2, IL17RB, IL18R1, IL3RA, IL9R, IMMP1L, IQSEC1, IRF4, ITGA7, ITPR1, ITSN2, JAK2, JAK3, KANK2, KIF18B, KLC1, KLF13, KLHL18, KMT2D, KRT7, L3HYPDH, LINS1, LSM14B, LY9, MACC1, MAP2K6, MAP3K8, MAP4, MARF1, MBNL3, MEA1, MED24, MELTF, METTL25B, MGAT1, MGAT3, MIDN, MNT, MRFAP1L1, MRPL34, MRPL36, MRPL57, MRPS28, MTERF4, MUC19, MYCBP2, NAA38, NBEAL2, NBPF15, NBPF9, NDST1, NFX1, NFYA, NGRN, NKTR, NPEPL1, NSD1, NUCKS1, NUMB, P2RY10, P2RY8, PAN3, PARM1, PATL2, PAX5, PCGF5, PDCD1LG2, PDS5B, PDSS1, PET117, PGAM5, PHF20, PHF21A, PIAS3, PIGC, PKP4, PLEKHO1, PLXNB1, PNISR, PNKP, PNOC, POFUT3, POLR2J3, POLR3G, POMT2, POU2F3, PPIP5K2, PPOX, PRKDC, PRPF38B, PRRC2C, PRSS51, PTER, PTGIR, PWWP2A, PYGO2, PYROXD2, PYURF, RABGGTB, RAD9A, RAI1, RANBP10, RANBP6, RBM26, RBM4, RECQL4, REPIN1, RHOQ, RIC3, RIMBP2, RNASE6, RNASET2, RNF111, RNF167, RNF168, RNF207, RPP38, RPRD2, RRAGB, RXRA, SAP130, SEC16A, SEC24D, SEC61A2, SELENOO, SERF1B, SETD4, SETMAR, SFMBT2, SH2B2, SH2B3, SHARPIN, SIDT1, SLC19A1, SLC20A2, SLC2A6, SLC9A7, SLF2, SLMAP, SMC5, SMCO4, SMG6, SMIM14, SMYD3, SNAPC4, SNN, SP140, SP140L, SPTAN1, SRC, SRSF8, ST20-MTHFS, STK38, STX11, STX2, SUPT7L, SYNPO, SYNRG, SZT2, TARBP1, TBC1D3L, TCF19, TEFM, TERF2, THEM4, THRAP3, TIMD4, TIPE2, TLR1, TMEM175, TMEM177, TMEM183A, TMEM59, TMTC4, TMUB2, TNFAIP3, TNFRSF13C, TNRC18, TPM2, TRAF1, TRAK1, TRAPPC8, TRIM59, TRIO, TRMT13, TRRAP, TSC1, TSNARE1, TSPAN12, TTF2, TTL, TUBA8, TXNL4B, UGGT2, UMAD1, UNC13C, UPB1, USP9X, UTRN, VAV2, VKORC1, VRK2, WASHC2C, WDFY4, WDR20, WDR27, WDR62, WDR83OS, WDR89, YEATS2, ZBTB32, ZHX1, ZKSCAN1, ZMAT5, ZNF146, ZNF202, ZNF266, ZNF292, ZNF32, ZNF45, ZNF544, ZNF580, ZNF589, ZNF592, ZNF598, ZNF600, ZNF655, ZNF664, ZNF7, ZNF814, ZRSR2
Column: Table_2.xlsx-LCL_C-gene_name

Genes (181): AATF, ABCF1, ADAR, AGO1, AKAP1, APOBEC3C, AQR, ATP5F1C, AUH, BCCIP, BOP1, BUD13, CCAR2, CCDC124, CELF1, CIRBP, CKAP4, CPEB4, CPSF6, CPSF7, CSTF2, CSTF2T, DAZAP1, DDX1, DDX19B, DDX21, DDX24, DDX27, DDX28, DDX3X, DDX47, DDX51, DDX52, DDX55, DDX6, DHX30, DKC1, DNAJC21, DROSHA, EEF2, EFTUD2, EIF2S1, EIF2S2, EIF3A, EIF3D, EIF3G, EIF4A3, EIF4B, EIF4G1, EIF4G2, ESF1, EWSR1, EXOSC9, FAM120A, FASTKD2, FASTKD4, FIP1L1, FKBP4, FMR1, FXR1, FXR2, G3BP1, G3BP2, GEMIN5, GLRX3, GPKOW, GRSF1, HLTF, HNRNPA0, HNRNPA1, HNRNPA2B1, HNRNPAB, HNRNPC, HNRNPF, HNRNPL, HNRNPM, HNRNPU, HNRNPUL1, HSPD1, IGF2BP1, IGF2BP2, IGF2BP3, ILF3, KHDRBS1, KHSRP, KIF1C, KRR1, LARP4, LARP7, LIN28B, LSM11, MAGOH, MAK16, MATR3, MBNL1, METAP2, MSI2, NAA15, NCBP2, NELFE, NOL12, NONO, NSUN2, NUFIP2, PABPC1, PABPC4, PABPN1, PCBP1, PCBP2, PES1, PKM, PNPT1, PPIG, PPIL4, PPP1R8, PRPF6, PRPF8, PSIP1, PTBP1, PUF60, PUM1, PUM2, PUS1, QKI, RAVER1, RBM15, RBM22, RBM25, RBM34, RBM39, RCC2, RO60, RPS10, RPS19, RPS3A, RRP9, SAFB2, SART3, SBDS, SERBP1, SF1, SF3A3, SF3B1, SF3B4, SLBP, SLTM, SMN1, SMNDC1, SND1, SNRNP200, SRFBP1, SRP68, SRSF1, SRSF5, SRSF7, SSB, SSRP1, STAU1, STIP1, SUCLG1, SUGP2, SUPV3L1, TAF15, TARDBP, TIA1, TIAL1, TRA2A, TRIM56, TRIP6, TUFM, U2AF1, U2AF2, UCHL5, UTP18, UTP3, WDR3, WDR43, XPO5, YBX3, YTHDC2, ZRANB2
Column: Table_6.xlsx-RI_overlap_pvalues-Dataset; Table_5.xlsx-SE_overlap_pvalues-Dataset; Table_5.xlsx-expression_log2FC-gene; Table_5.xlsx-SE_max_dPSI-gene; Table_5.xlsx-RI_max_dPSI-gene
Caption: and PCs and observed minimal overlap with changes detected in RBP knockdown experiments ( **Figure S6B**)  Hypergeometric test p-values for pairwise comparisons of intron retention changes in B cell differentiation, EBV infection of blood B cells, and RBP knockdowns  Click here for additional data file

Genes (81): AKT1, AKT2, AKT3, BCL10, BLNK, BTK, CARD11, CD19, CD22, CD72, CD79A, CD79B, CD81, CHUK, CR2, DAPP1, FCGR2B, FOS, GRB2, GSK3B, HRAS, IFITM1, IGH, IKBKB, IKBKG, INPP5D, INPPL1, JUN, KRAS, LILRA1, LILRA2, LILRA3, LILRA4, LILRA5, LILRA6, LILRB1, LILRB2, LILRB3, LILRB4, LILRB5, LYN, MALT1, MAP2K1, MAP2K2, MAPK1, MAPK3, NFATC1, NFATC2, NFATC3, NFKB1, NFKBIA, NFKBIB, NFKBIE, NRAS, PIK3AP1, PIK3CA, PIK3CB, PIK3CD, PIK3R1, PIK3R2, PIK3R3, PLCG2, PPP3CA, PPP3CB, PPP3CC, PPP3R1, PPP3R2, PRKCB, PTPN6, RAC1, RAC2, RAC3, RAF1, RASGRP3, RELA, SOS1, SOS2, SYK, VAV1, VAV2, VAV3
Column: Table_9.xlsx-Sheet1-geneSymbol
Caption: one EBV infection experiment timepoint. Image created with Biorender.com. Full information is shown in **Supplemental Table 9**  Adjusted p-values from rMATS for altered exon usage in genes in the KEGG BCR signaling pathway in differentiated B cells compared to blood NBCs and in EBV-infected cellscompared to parental blood NBCs  Click here for additional data file

Paper: PMC9806119 (part 4 of 4)
